Gene lists read by software from the paper's tables and supplementary files (Rummagene). Names were converted to human gene symbols, whatever the organism studied; row order is not kept.

Genes (15): CD33, CD274, CD19, CD7, CD276, CD38, HLA-G, EGFR, IL3RA, GPC3, TF, MSLN, FLT3, ERBB2, CD5
Column: cancers-14-05657.nxml--Target
Caption: effects [139]. In the following, we presented some recent preclinical studies of CAR-NK cells (**Table 1**)  Current CAR NK cell productsFLT3CD38CD5CD7CD33CD123CD19, SDF-1CD19NKG2DLCD25GPC3αFRMSLNTFEGFRNKG2DL, IL-8HER2PDL1B7-H3HLA-GPD-L1

Paper: PMC9688567
